Paper: PMC5528841
Source: Rummagene, which extracts columns of genes from supplementary tables. Genes are given as human symbols even where the study used another organism, and not in the table's order.

Column: pone.0181507.s003.docx-0-
Caption: increased expression of IL-18, CX3CL1 and CXCL11 in the allograft compared to the syngraft (**S3 Table**)  Comparison of the fold-changes in gene expression levels at POD 2, with respect to NS, in syngrafts versus allografts.(DOCX)  Click here for additional data file
Genes (17): CXCL9, CCL20, CCL19, CCL7, CXCL11, CCL17, CCL4, CXCL10, CXCL1, CCL22, CX3CL1, CCL3, CCL21, CCL2, CCL5, IL17A, CXCL2

Column: pone.0181507.s002.docx-0-Unnamed_0; pone.0181507.s002.docx-0-
Caption: trends were already detected on POD 2, but were still insignificant at that stage (**S2 Table**)  Comparison of the RNA expression of an array of immune modulators of syngeneic or allogeneic grafts 2 days post transplantation with normal (uninflamed) skin (NS).(DOCX)  Click here for additional data file
Genes (19): CCL20, CXCL10, CXCL2, CCL17, CCL3, CXCL11, CCL19, CCL7, CXCL1, CCL5, CX3CL1, CCL2, CCL21, CCL22, IL5, CCL4, IL4, IL17A, CXCL9

Column: pone.0181507.s001.docx-0-Gene
Caption: Bioscience. Expression levels were normalized to HPRT1 or Rn18s. Primer sequences are presented in **S1 Table**  Primers used for qRT-PCR.(DOCX)  Click here for additional data file
Genes (18): CCL7, HPRT1, CCL3, IL10, CCL21, CXCL1, CCL2, CCL22, NOS2, IL5, CXCL9, IL4, CCL17, IL18, CXCL2, CCL5, IL6, CX3CL1
